Source: Rummagene, which extracts columns of genes from supplementary tables. Genes are given as human symbols even where the study used another organism, and not in the table's order.

Genes (6): CEBPA, ESRRA, NFKB1, REL, STAT1, YY1
Column: srep28952.nxml--TF
Caption: whose binding sites were enriched in the promoters of the zebrafish/tilapia divergently expressed genes (**Table 1**)  Enrichment analysis of TFBSs in promoters of zebrafish/tilapia divergently expressed genes within the GO term “regulation of apoptotic process.”PresentSTAT1NFKB1Bcl6EsrrbCEBPARELYY1Stat5a::Stat5bNkx3-2ESRRA

Paper: PMC4928090
